Gene lists read by software from the paper's tables and supplementary files (Rummagene). Names were converted to human gene symbols, whatever the organism studied; row order is not kept.

Genes (8): ARID1A BAP1 ERBB2 HRAS KDM6A MDM2 NF1 TP53
Column: oncotarget-06-25631.nxml--Patient_characteristics

Paper: PMC4694855
